Source: Rummagene, which extracts columns of genes from supplementary tables. Genes are given as human symbols even where the study used another organism, and not in the table's order.

Genes (55): ABI3BP ACP1 ADGRF4 ADRB2 ANLN BMAL2 BZW2 CACYBP CAPZA1 CCT7 CD52 CISD1 CKS1B CYCS DARS2 DPEP2 DSC2 DTYMK DYNLL1 EIF5A HLA-DMA HLA-DOA HLA-DPB1 HSPD1 JAML KNSTRN LY86 MRPL13 MRPL15 MRPL9 MTHFD2 NBN NEIL3 NLRP1 NUP37 OIP5 PANX1 PARPBP PBK PCLAF PNO1 PPM1M PSMA4 RASGRP2 RIPK2 SH3GL1 SNRPB STRAP STYX TIMCC TMEM125 TROAP UBE2T UBE2V2 VDAC2
Column: Table_2.XLSX-56gene_Cox-ID
Caption: < 0.05 were retained for repeated LASSO Cox regression to generate the best model (**Supplementary Table 2**)  The list of 56 genes for model construction  Click here for additional data file

Paper: PMC8563998
